Paper: PMC6756116
Source: Rummagene, which extracts columns of genes from supplementary tables. Genes are given as human symbols even where the study used another organism, and not in the table's order.

Column: 41388_2019_895_MOESM2_ESM.xlsx-S7-Table_S7_common_mechismo_predicted_effect_of_mutually_exclusive_domain_hotspots_Pancancer
Caption: to a gene-level background model (to correct for genes with different mutational burden; Fig. **S1**)  Supplementary Tables
Genes (280): LYN ZNF224 ZNF287 ZNF225 ADAMTS3 ZNF546 ZNF43 NRAS ZNF436 ZNF75A ZNF197 ZNF334 JAK2 ZNF256 ZNF677 ZNF611 CXCR2 ADRA1D ZNF460 TEC ZNF699 RHOA ADAMTS6 ZNF680 AKT1 ZNF671 ZNF354B ZNF264 ZNF432 CYSLTR2 ZNF114 ZNF681 ZNF154 ZNF331 TP53 ZNF442 ZNF273 ZNF569 FLT3 ZNF596 ZNF708 ZNF696 ZNF213 ZNF37A FES THBS1 RAP1B ZNF615 ZNF552 ZNF669 ZNF317 ZNF441 ZNF337 ZNF20 ZNF721 ZNF675 THBS2 ZNF440 ZNF570 ZNF577 ZNF564 GNA13 ZNF619 ZNF25 ZNF668 GNAT1 GNAS ZNF417 ZNF70 ZNF566 ZNF250 ZNF320 ZNF169 FLT4 ERBB4 ZNF543 ZNF215 ZNF286A ZNF135 ZNF480 ZNF582 ZNF678 ZNF214 PIK3CA ZNF141 ZNF233 RAB14 RAF1 ZNF676 ZNF486 ZNF343 ZNF354A ZNF560 ZNF717 ZNF875 ZNF664 ADRB1 TP63 RAC1 ZNF567 ZNF45 IGF1R ZNF268 ZNF418 ZNF23 ZNF235 PIK3CD ZNF786 ZNF425 ZNF610 ZFP2 ZNF267 ZNF573 ZNF517 ZNF791 GNA15 ZNF782 ZNF551 ZNF716 CYSLTR1 ZNF28 ZNF75D ZNF470 ZNF586 ZIM3 KIT ZNF589 ZNF740 ZNF737 ZFP37 ZNF433 ZNF600 ZNF471 ZNF764 ZNF774 PIK3CB RALB RET ZNF71 ZNF383 ZNF585B ZNF792 ZNF679 ZNF333 YY1 ZNF700 ZNF793 ZNF212 ZNF180 ZFP90 ZNF26 ZNF500 ZNF493 ZNF248 ZNF621 ZKSCAN4 ZNF19 ZNF562 ZNF711 ZNF12 SEMA5A ZNF773 ZNF479 ZNF613 ZNF350 ZNF473 ZNF689 ADRB2 ZNF772 ZFP14 ZNF74 ZNF430 ZNF705A ZNF311 ZNF554 ZNF561 ZNF354C SEMA5B ZNF347 ZNF732 ZNF454 ZNF492 ZFP1 ZNF558 FGFR1 ZNF33B ZNF420 HRAS P2RY2 ZNF205 ZNF799 GNA11 ZNF655 ZNF776 GNAI2 ZNF544 ZNF614 ZNF416 ZNF627 ZNF202 ZNF583 BRAF ZNF77 ZFP28 ZNF136 RALA PRDM1 ZNF485 ZNF775 ZNF34 ADAMTS13 ZNF528 GNAT3 ZNF860 ZNF483 ZNF556 ZNF431 ZNF701 ADAMTS7 GNAQ HTR2C ZNF649 ZNF14 ZNF660 HRH2 TAAR5 ZNF571 ZNF684 ZFP30 ZNF254 AXL ZNF208 KRAS ZNF490 ZNF540 ZNF184 ZNF382 ZNF555 ZNF785 ZNF624 PTK2B KDR INSR ZNF175 ZNF568 IDH1 ZNF510 ZNF398 ZKSCAN1 EGFR ZNF263 ZKSCAN5 ZNF530 ZNF100 ZNF697 P2RY6 ZNF140 FGFR2 ZNF429 ZNF189 ZNF606 ZNF92 RIT2 ZNF3 ZNF667 ZNF484 ZNF426 ZNF790 ZNF559 ZNF157 ERBB2 FGFR4 ZNF514 ZNF394 ZNF79 ZNF10 ZNF304 ZNF234 PLAGL1 ZNF160

Column: 41388_2019_895_MOESM2_ESM.xlsx-S7-Unnamed_1
Caption: to a gene-level background model (to correct for genes with different mutational burden; Fig. **S1**)  Supplementary Tables
Genes (125): PIK3CD FLT4 BRAF ADAMTS3 GNA13 ZNF550 ZKSCAN4 TEK ZNF443 GNA11 TAAR5 ZNF875 ZNF571 RAP1B ZNF75D ZNF596 ZNF605 ZNF551 ZKSCAN3 ZNF460 ZNF441 TP53 ZNF676 CXCR3 ZNF724 GNA15 ZNF716 GNAI2 ZNF746 ZNF224 ZNF669 ZNF431 ZNF668 RIT2 ZNF561 ZNF749 ZNF560 RAF1 ZNF324B ADAMTS6 ZNF517 ZNF584 ZNF570 ZNF77 ZNF439 RAB6A ZNF324 ZNF619 ZNF710 ZNF564 THBS1 LCK RAC1 RALA ZNF155 SP1 ZNF620 ZNF354A THBS2 ERBB2 PTK2B ZNF552 FLT1 ZNF860 ZNF436 ZNF433 PIK3CA ZNF195 EGFR ZNF799 TP63 ZNF689 ZNF398 HRH2 CXCR2 KRAS RAP2C ADAMTS2 ZNF670 ADAMTS7 ADAMTS4 HRAS AKT1 ZNF555 FGFR4 LPAR4 GNAS CYSLTR1 YY1 ZNF223 ZNF587 NRAS ZNF317 ZNF26 ZNF227 ZNF333 KIT ZNF492 ZNF679 GNAT3 FLT3 ZNF785 TEC ZNF273 FGFR2 RALB RAP2B ADAMTS16 GNAQ RAB5C ZNF740 SEMA5A RAB5B KDR ZNF662 RHOC RHOG SEMA5B RAC2 ZNF682 ZNF649 RAP1A GNAT1 ADORA1 ZNF442

Column: 41388_2019_895_MOESM2_ESM.xlsx-S7-Unnamed_2
Caption: to a gene-level background model (to correct for genes with different mutational burden; Fig. **S1**)  Supplementary Tables
Genes (107): SOS2 PIK3C2G PTPN22 SPATA13 FYN ARHGEF1 PIK3R3 RASAL3 GNAL ARAP1 VAV1 JAK3 ARHGEF11 EPHA4 PAK1 TIAM1 PTPRB RABGEF1 PTPRD PIK3CB IRS1 IGF1R MATK PPP1R13L GNA11 PTPN7 ARHGAP5 ERBB3 RHOB RAC1 PTPRC KSR1 PTPN6 DAB2IP TEC RAF1 GNA15 SRC PTPRK PTPN2 EGFR PLCG2 TP53BP2 SHC3 SOS1 RASAL2 CHN1 ITK PTPN11 ITSN2 AKT1 BCL2L1 RAB34 PTPN12 PTPRH RASA1 KDR ARHGDIB PTPRO PTPRQ GRB14 ARHGDIA NCK1 ARHGEF17 GNAI3 BCL2L2 RGL1 RAPGEF1 PTPN23 PTPRZ1 PTPRJ YES1 PIK3R1 ZAP70 RAC3 GDI2 GNAS KRAS SHC2 GNA14 AKT2 PTPRG ERBB2 FLT4 PTPRA PTPN1 RGL2 NCK2 JAK2 PPP1R13B PTPRS RHOD RACGAP1 ARHGDIG PTPN9 RAC2 AKAP13 RALBP1 ARHGAP1 BCR PTPRF NF1 ITSN1 ARHGEF12 GNAQ PTPRR P2RY1

Column: 41388_2019_895_MOESM2_ESM.xlsx-S8-Table_S8_overlap_jaccard_score_of_downstream_target_genes_of_transcriptional_regulatory_genes_found_mutually_exclusively_mutated
Caption: to a gene-level background model (to correct for genes with different mutational burden; Fig. **S1**)  Supplementary Tables
Genes (81): ZNF611 ZNF101 ZNF776 ZNF589 ZNF675 ZNF302 NOTCH3 ZNF263 ZNF596 ZNF398 PRDM1 ZFP90 PLAGL1 GNB2 ZNF205 ZNF473 ZNF383 ZNF19 ZNF485 ZNF382 ZNF264 ZNF551 ZNF564 TP63 ZNF333 FBXW7 ZNF12 ZNF486 SMAD4 ZNF554 PTEN ZNF711 ZNF566 ZNF691 TP53 ZNF740 ZNF417 ZNF562 ZNF660 ZNF708 ZNF415 ZNF274 ZNF286A EZH2 ZNF224 ZFP28 ZNF75A ZNF441 ZNF317 ZNF41 ZNF664 ZNF141 ZKSCAN1 ZNF25 ZNF354C ZNF567 ZNF300 ZNF544 ZNF10 ZNF493 ZNF778 GNB1 ZNF30 ZNF460 ZNF202 ZNF655 ZNF160 ZNF337 ZNF480 ZNF582 ZNF350 ZNF419 ZNF771 ZNF197 ZNF154 ZNF135 ZNF552 ZKSCAN5 ZNF267 YY1 SMAD3

Column: 41388_2019_895_MOESM2_ESM.xlsx-S8-Unnamed_2
Caption: to a gene-level background model (to correct for genes with different mutational burden; Fig. **S1**)  Supplementary Tables
Genes (67): ZNF596 ZNF554 ZNF19 SP1 ZNF141 SMAD3 ZNF691 ZNF777 ZNF317 ZNF10 ZNF473 ZNF25 ZNF544 ZNF383 ZNF202 ZNF263 TP53 ZKSCAN3 ZNF354C YY1 ZNF135 ZNF675 ZNF552 ZNF778 PRDM1 ZNF708 ZNF460 ZNF350 AKT1 ZNF670 AKT3 ZNF154 ZNF493 TP63 ZNF564 ZNF224 ZNF264 NOTCH3 ZNF175 ZNF551 ZNF333 ZNF567 ZNF441 ZNF12 ZNF611 NPM1 ZNF300 ZFP28 ZNF480 AKT2 ZNF160 ZNF771 ZNF710 ZNF419 ZNF74 ZNF354A ZKSCAN1 ZNF398 ZNF776 ZNF740 ZNF286A ZNF445 SMAD4 ZNF415 ZNF382 ZNF548 ZNF101

Column: 41388_2019_895_MOESM2_ESM.xlsx-S10-Unnamed_6
Caption: to a gene-level background model (to correct for genes with different mutational burden; Fig. **S1**)  Supplementary Tables
Genes (238): OPRL1 FFAR2 GALR3 HRH2 CHRM4 P2RY8 FPR3 GPR4 FPR2 HTR7 GPR32 AVPR1B SSTR1 GPER1 FFAR1 CX3CR1 HTR1D GPR173 LGR4 OPN3 GHSR NPSR1 GPR183 ADRB2 HTR1B PTGER2 GPR83 GPR176 GPR17 DRD4 MRGPRF GPR62 RRH GPR146 DRD2 GPR39 NMUR2 HCAR3 GPR65 GPR171 MRGPRX3 PTGER1 P2RY4 GNRHR S1PR5 CXCR3 CCR10 PROKR2 FPR1 GALR1 C5AR1 HTR2C XCR1 HCRTR1 MCHR1 NPBWR1 ADRA1B GPR148 CXCR6 AVPR2 CCR8 TACR2 GPR37 HTR1F GPR85 CMKLR1 TACR1 GPR26 OXGR1 TACR3 ADRA1D CCR9 CCKBR GPR153 CHRM1 CNR2 HCRTR2 ADRB3 MTNR1B GPR15 NTSR1 HTR2A F2R CXCR1 FFAR3 GPR34 CCR7 GPR152 TAAR6 MLNR LPAR6 PTAFR CCR3 MC1R HTR2B GPR25 PTGER4 CHRM5 NPFFR2 P2RY2 GPR12 CXCR5 SUCNR1 GPR87 HRH1 LPAR3 TAAR5 HCAR2 CXCR2 CCKAR NPY2R PTGDR2 GPR101 HTR6 MCHR2 AGTR2 ADORA3 EDNRB FFAR4 F2RL1 LTB4R GPR22 NMUR1 CMKLR2 PTGIR LPAR5 SSTR2 GPR78 AGTR1 QRFPR P2RY10 GPR6 GPR21 P2RY1 NTSR2 RHO F2RL2 P2RY14 GPR132 RXFP1 CNR1 S1PR3 S1PR1 NMBR AVPR1A ADORA1 C3AR1 MRGPRD ADRA2A APLNR LHCGR RXFP3 GPR27 GPR35 CCR1 EDNRA PTGDR GPR61 ADRB1 NPY1R OXTR GALR2 GPR161 GPR84 MAS1 GPR141 HTR5A OPN5 GPR45 GPR139 MRGPRX2 GPR75 OPRK1 GPR162 ADORA2B TAAR8 LPAR2 OPN1SW ACKR5 MRGPRX1 P2RY11 CCR4 BDKRB1 MRGPRX4 NPY5R CYSLTR1 GPR88 RXFP4 P2RY6 GPR31 KISS1R CCRL2 OPRD1 DRD3 OXER1 GPR151 BRS3 GPR142 DRD5 UTS2R HTR1A GPR3 GPR52 LPAR1 P2RY12 BDKRB2 GPR119 ADRA2C MC5R S1PR4 MC4R NPBWR2 TAAR1 GPR19 GPR135 TRHR CCR2 MTNR1A CYSLTR2 GPR174 GPR37L1 GPR20 GPBAR1 CHRM3 F2RL3 GPR55 GRPR CHRM2 GPR150 LPAR4 SSTR4 HRH3 HRH4 CCR6 PROKR1 RXFP2 GPR18 TAAR2

Column: 41388_2019_895_MOESM2_ESM.xlsx-S11-Unnamed_3
Caption: to a gene-level background model (to correct for genes with different mutational burden; Fig. **S1**)  Supplementary Tables
Genes (14): GNA15 GNA14 GNAI3 GNAS GNA11 GNAI2 GNA12 GNAT1 GNA13 GNAT3 GNAI1 GNAQ GNAO1 GNAT2

Column: 41388_2019_895_MOESM2_ESM.xlsx-S15-Table_S15_Census_genes_participating_to_Reactome_s_Signal_transduction_pathways_are_labelled_as_Signaling_Oncodriver
Caption: to a gene-level background model (to correct for genes with different mutational burden; Fig. **S1**)  Supplementary Tables
Genes (590): MDM4 MSN TSC1 MYB PBX1 ABL1 SDC4 DNMT3A BCR MLLT3 NFE2L2 FBXW7 CDKN2A PTCH1 SMAD2 LCP1 MYO5A NIN ETV4 MLLT1 BLM MAP3K1 SHTN1 NF2 ELL CBLB MYCL WT1 HIF1A TSC2 COL1A1 CCND1 RMI2 EIF3E FAM131B RAC1 KMT2A PICALM PALB2 BCL10 SNX29 OLIG2 FH LMO2 SMARCE1 CARS1 SMARCB1 PDGFRA CDH1 MITF AXIN2 ABI1 KIT ERBB3 BRAF JAK3 H3-3B PAFAH1B2 ERCC4 VHL PPFIBP1 APOBEC3B TRB PPP6C MALT1 COX6C CDK4 LRIG3 STRN AFF1 MAP2K2 GOLGA5 CCDC6 TFG ARID1B ARHGAP26 CBLC TPM3 NTRK3 ETNK1 MTCP1 PIM1 P2RY8 PDGFB DDB2 ASXL1 FGFR3 ACVR1 RSPO3 SUFU PRDM16 NRAS BTG1 ESR1 TPR CD74 GPC3 BCL11A RHOA IDH2 CLIP1 GMPS CANT1 HERPUD1 CAMTA1 NDRG1 COL2A1 CBFA2T3 ARID2 PER1 PTPN13 CCNB1IP1 PIERCE2 IDH1 NONO GRIN2A NUP98 SOCS1 CALR ARID1A CHEK2 SRSF3 NUP214 KEAP1 BCORL1 PRRX1 MAF ATP2B3 HNRNPA2B1 POU5F1 IL6ST SH2B3 BUB1B ZCCHC8 PCSK7 KIF5B STAG2 DICER1 SPOP PBRM1 CYLD LZTR1 FOXO3 TFPT CBFB TRRAP PAX8 JAK1 MEN1 APC NUMA1 CRTC3 IL21R ATRX KDM5A NF1 KLK2 CREBBP FOXO1 SPEN CTNNB1 WIF1 MLLT11 PDGFRB FIP1L1 BIRC3 ALDH2 LHFPL6 AFDN BCL6 REL HSP90AA1 ZMYM2 DDR2 CD274 SSX2 CHIC2 RBM10 CUX1 RNF43 PTPRK RUNX1T1 MN1 YWHAE PHF6 PRF1 LCK FGFR2 HOXA9 ETV1 DROSHA MAFB PCM1 CREB1 FAT1 CNTRL MSH2 TRIP11 ATIC LMO1 SET HOXC13 BRD3 AMER1 PIK3CA ARHGEF12 TLX3 ZNF521 TERT FANCF FLI1 CHCHD7 DEK FCRL4 TTL FSTL3 NOTCH1 GOPC GAS7 RABEP1 RNF213 AXIN1 SETD2 KIAA1549 MYOD1 GATA2 NAB2 SF3B1 CLTCL1 KLF4 JAK2 MYCN RECQL4 EXT2 AR RANBP17 USP6 PPARG SMO FAS FLT3 TFRC BAP1 NCOA2 ZNF331 CSF3R BMPR1A RB1 XPA STAT3 MNX1 FOXA1 CNBP ACSL6 MET BRCA1 SYK NRG1 MLLT10 SMAD3 FNBP1 NCOR1 ERCC5 JAZF1 CTCF TSHR RET ATP1A1 AFF4 FANCA ZRSR2 SMARCA4 DNM2 PTPN11 CCND3 RAD21 CIITA FANCE TMPRSS2 NSD3 FANCG EWSR1 AKAP9 CREB3L2 MED12 EXT1 CREB3L1 TENT5C IGK DDX6 LRP1B ERCC3 AKT2 CLP1 PAX3 WWTR1 CACNA1D STK11 BRIP1 KTN1 ELF4 EGFR KCNJ5 RPL5 HMGA2 BCL9 ARNT MUTYH NPM1 SSX4 CIC LEF1 PSIP1 ECT2L SPECC1 ATF1 KNL1 EP300 FGFR4 UBR5 ZFHX3 GNAS USP8 MAML2 NFATC2 PTEN NFKBIE ALK ERBB2 NCOA1 POU2AF1 ZNF384 MTOR TPM4 SDHD PRKAR1A ACKR3 H3-3A CDKN2C SDHC CDC73 H3C2 RSPO2 TRIM24 KAT6B TOP1 FANCC CRLF2 XPC BRD4 NACA PIK3R1 CEBPA OMD KAT6A SDHB MAP2K1 NCOR2 SLC34A2 H4C9 IKZF1 BCL2 BCL3 ETV6 SOX2 FOXO4 NT5C2 DDX3X HOXC11 DNAJB1 IRF4 FLCN NOTCH2 TAL2 NCKIPSD ERCC2 JUN SS18 MAX HEY1 TCF7L2 CDK6 MAP2K4 CBL NUTM2B HOOK3 GNA11 RAD51B CDKN1B SMAD4 NKX2-1 MSI2 MPL TAF15 NBN FLT4 HRAS RARA MLH1 ASPSCR1 STAT5B FEV BCL11B EML4 BRCA2 CCND2 TFE3 PWWP2A GPHN EBF1 ACSL3 SSX1 SFPQ IL7R SH3GL1 ETV5 XPO1 SUZ12 CEP43 NFIB SRSF2 ITK PRKACA TCF3 RBM15 HLA-A NTRK1 MSH6 HNF1A ZBTB16 PRDM1 TNFAIP3 FBXO11 STAT6 HOXD11 PTPRC SBDS TFEB MECOM RPN1 TRAF7 CXCR4 RAP1GDS1 GATA3 FUS CD79A RHOH SDHA NSD2 TNFRSF17 TRIM33 CASP8 CD79B ROS1 B2M WAS TRA NUTM1 MDM2 ERG EZR HLF TCL1A DCTN1 MRTFA MYD88 TET1 TAL1 PMS2 PAX7 POLE PLCG1 NSD1 NCOA4 MAPK1 SDHAF2 ELK4 CHD4 KLF6 PRCC IGH HMGA1 LASP1 WDCP DDX10 EIF4A2 EZH2 TLX1 PMS1 FCGR2B NUTM2A TET2 SMARCD1 TRIM27 KMT2D FGFR1 TBX3 NR4A3 TCF12 RANBP2 GNAQ DDIT3 MYC U2AF1 CRTC1 CEP89 LPP KRAS CNOT3 MUC1 MLLT6 MYH11 ATR TP53 PATZ1 POT1 FHIT KDSR MYH9 LYL1 HOXA13 KMT2C PDCD1LG2 IGL ERC1 CLTC CDH11 THRAP3 PPP2R1A SRGAP3 HSP90AB1 RAF1 MLF1 FUBP1 SS18L1 HIP1 KDR SLC45A3 CCNE1 DDX5 PTK6 AKT1 TRD RALGDS CARD11 PAX5 HOXD13 GATA1 CDK12 IL2 AFF3 TGFBR2 FAT4 LIFR BCL7A BCOR HOXA11 SETBP1 LMNA KDM6A SND1 RPL10 TBL1XR1 NFKB2 IKBKB RPL22 LSM14A CDX2 VTI1A FOXL2 MAP3K13 EPS15 FOXP1 KDM5C PTPRB PML ATM DAXX RUNX1 STIL WRN PLAG1 TCEA1 FANCD2 PHOX2B ABL2 PDE4DIP TNFRSF14 ERBB4 ELN

Column: 41388_2019_895_MOESM2_ESM.xlsx-S17-Table_S16_Parameters_for_the_TGFα_shedding_assay
Caption: to a gene-level background model (to correct for genes with different mutational burden; Fig. **S1**)  Supplementary Tables
Genes (8): MRGPRX1 LPAR4 HCRTR2 GPR174 AVPR2 LPAR2 P2RY6 UTS2R

Column: 41388_2019_895_MOESM2_ESM.xlsx-S19-Table_S19_differential_expression_in_16_TCGA_cancer_types_of_GPCRs_with_coupling_and_approved_drugs_information
Caption: to a gene-level background model (to correct for genes with different mutational burden; Fig. **S1**)  Supplementary Tables
Genes (236): GPR75 AVPR2 MAS1 P2RY6 RXFP1 PTGDR GPR139 NPBWR2 CNR2 LPAR2 CRHR1 NMBR GRM4 MRGPRX1 GPR12 MC5R OPRD1 QRFPR AGTR2 PTGER4 GIPR TSHR HTR4 FZD3 P2RY1 MCHR2 PTH1R HTR2B GRM5 CXCR5 RXFP2 CXCR3 CHRM3 GNRHR FZD6 CCR5 GRM3 HTR1E MRGPRX2 BDKRB1 LPAR1 GALR2 CCR2 GRM1 RXFP3 FSHR VIPR2 HTR7 GHRHR ADRA1A P2RY14 CYSLTR1 ADRA2C CASR C5AR1 CCR8 SUCNR1 PTGER1 ADORA1 HTR5A GRPR AVPR1A ADRB1 FFAR3 P2RY13 FZD9 ADRA2A CCR10 ADRB2 TACR2 ADCYAP1R1 OXER1 NMUR2 FFAR2 SMO HRH3 ADRA1B MRGPRX4 MC2R TACR1 GPR119 MRGPRD HCRTR1 BDKRB2 CX3CR1 SSTR2 OPRL1 HRH2 LPAR4 GPR78 CXCR4 GPR4 S1PR2 APLNR NTSR1 GPR183 CCKAR HTR1F DRD5 GPR20 NPFFR1 CHRM4 NPY2R DRD3 GALR1 DRD1 OPN5 SSTR3 CMKLR1 GRM8 CRHR2 MC1R SSTR5 OXGR1 LTB4R2 S1PR5 RXFP4 PTGIR MRGPRX3 GPR27 TRHR GPBAR1 CALCR VIPR1 GLP1R GPR26 GRM6 DRD2 CNR1 HTR1A SSTR4 MC3R ADORA3 FZD2 CCR4 GPR6 HCRTR2 EDNRB KISS1R LPAR5 GPRC6A HTR1B FFAR1 GPR31 NPY5R MTNR1B OPRK1 PTGER2 S1PR1 CYSLTR2 GPR37 OXTR CHRM5 S1PR3 GALR3 CCKBR FZD4 FPR3 DRD4 EDNRA HRH1 MCHR1 ADORA2A CXCR2 HTR2C HTR2A NPY1R CXCR1 GPR18 ADRA2B GRM2 GPR37L1 MLNR XCR1 GPR39 FPR1 P2RY2 LTB4R CCR7 GPR101 MC4R LPAR6 CCR3 AVPR1B NPFFR2 FPR2 GPR65 FZD7 LPAR3 UTS2R SSTR1 PTGFR OPN4 OPRM1 NPSR1 MTNR1A GHSR GRM7 PROKR1 ADRB3 NMUR1 AGTR1 S1PR4 TBXA2R NTSR2 PROKR2 NPBWR1 HRH4 CCR9 PTGER3 P2RY11 GPR68 GPR3 GPR22 GPR17 CCR6 TAAR1 FZD10 CHRM2 HTR1D ADORA2B GPR55 ADRA1D FZD1 HTR6 GPR34 BRS3 CCR1 GCGR PTAFR GPR84 P2RY4 CHRM1 CXCR6 TACR3 LHCGR

Column: 41388_2019_Article_895.nxml--GPCR
Caption: potential actions against cancer, and the means to identify additional cancer targeting drugs (Table **1**)  Gi/o-coupled receptor agonists and Gs-coupled receptor antagonists with known or putative anti-cancer activityGi/o-coupled receptors with high expression, with no change in expression in tumor compared to wild-type, and with approved agonistsADORA3HTR1DS1PR1SSTR1Gs-coupled receptors with no significant under expression and with approved antagonistsADRA2AADRA2BADRA2CADRB1ADRB2CNR1HTR7
Genes (11): HTR1D CNR1 S1PR1 ADRB1 ADRA2A ADORA3 ADRB2 SSTR1 HTR7 ADRA2C ADRA2B
